Paper: PMC12160113 (part 2 of 3)
Source: Rummagene, which extracts columns of genes from supplementary tables. Genes are given as human symbols even where the study used another organism, and not in the table's order.

Column: 12931_2025_3180_MOESM2_ESM.xlsx-Table_S5-Unnamed_5
Genes (1524): TCAIM, RNF167, SPPL2B, CBX7, RBM15B, DGKQ, KIZ, SNX11, RBM5, PIEZO1, LTA4H, TRAM2, HMGCR, TCFL5, S100A10, JPT1, TRA2A, PTAFR, DICER1, LOC728392, RPN1, CCS, SNX17, SRP19, DVL1, ZBTB38, LRRC8C, HGS, GCNT1, POLA2, ORAI3, KLHDC3, G3BP1, NCOA4, SEC13, PPP6R2, MNMIP1, FDFT1, API5, DHDDS, ATP5F1D, NHSL2, THAP1, SCAF1, AGGF1, KATNB1, GARRE1, PIGK, SIRPA, MYBPH, XPO7, RFC2, LRRC61, NNT, MFSD8, LRIF1, FAM234A, TST, SLC33A1, GHRL, HVCN1, XRCC5, TM9SF2, ZNF486, CORO1A, ZSCAN26, VCAN, TMEM94, REV1, TUBA1B, ISCU, MOSPD2, GALK1, MZF1, MCC, RMND5B, DUSP22, ARHGEF6, CRIPT, PABPC1, CSF2RB, UBL7, PVR, XPC, SLC8B1, MAP4, PPBP, GTPBP10, NKIRAS2, TFPT, SP1, NINJ2, VPS25, C19orf53, PYGB, FES, RPL38, ARHGEF40, SUGP2, SOWAHD, NDUFB8, PITPNA, BLCAP, UPF3A, BRD1, AMPD3, GPS1, JAK1, TMEM43, IQGAP2, RNF125, SDF4, CD300E, UNC119B, CASP2, TMBIM6, ORAI1, MPPE1, SGPL1, GLIPR1, RAB1B, PSKH1, THOC5, NLRP12, LSP1, RPN2, COX15, MAP1S, SOCS3, ULK3, WAS, TAF4, NDE1, ARFGAP2, COQ8A, BECN1, RBM6, RAB3D, MPHOSPH8, TMEM79, TAF1, CHMP1B, SLC44A2, AKAP11, IWS1, ERCC1, NLRP1, PGLS, NSA2, CANX, TRAPPC12, ZNF83, SLC7A7, TMOD2, ARHGAP1, BCOR, SKI, ARHGAP9, ASTE1, ZCCHC7, WIPI1, FRMD4A, FAM111A, GOPC, SLC25A14, MAZ, PSME3, GRAMD4, VPS28, SAP25, YIPF3, B3GNT9, MAP3K6, CD84, MTFMT, KBTBD7, ATP5MG, THAP11, UBA3, PAFAH2, CORO1B, CLDN9, SNRPC, IKBKB, ELMOD2, BICD2, SMARCA4, GOLGA5, RPL37, COX19, AKT1, GANAB, ACLY, NDUFB5, TCTA, TBCB, AP2M1, ARHGAP25, URM1, SNRNP35, UBA1, VPS35L, CREB1, BAZ1B, HSPD1, KCNE3, NECAP2, FYRD1, TLR8, ELOVL1, DDX42, CILK1, COA8, MPZL2, PCMTD2, CISH, RAC1, SF3B4, CERKL, TMEM230, TNFSF12, POLR2B, GATD3, PILRB, DAP3, DAD1, LMF2, PARL, INCENP, JAML, MALSU1, MANSC1, ANAPC5, ZNF692, POLG, PGRMC1, CD36, TUBA1A, ACRBP, RTN1, KIF22, CXCR1, ASCC2, ZDHHC12, RPS19, SUGP1, PSTPIP1, NT5DC1, C6orf89, NMNAT1, SLC12A9, NIBAN1, FXYD5, ERH, CLPTM1, CYBC1, KIF1C, AGBL5, ANKZF1, SRP14, NONO, RMND5A, TMEM222, RNF20, ZNF641, SPCS1, CD33, TMBIM1, MICAL2, SCAP, NLRC4, MRPS5, LILRB1, OSGEP, GRK2, EXOSC8, FKBP15, ZNF808, TPRG1L, NIPSNAP2, ARL11, CLK4, CASP8AP2, MED31, FLT3LG, TALDO1, GTF3C2, IPO8, AATF, VKORC1, UQCRC1, ZNF185, NLRX1, GSDMD, E2F4, TECPR1, HARS1, C11orf68, DYNLRB1, VPS72, VAMP8, SIGIRR, ZNF737, UQCRB, ASNSD1, INTS3, EIF4E2, GLG1, ZNF18, SYNGR2, BCL11B, CDC16, UNC119, VMA22, PPID, OXER1, RAP1B, PMM2, STAB1, IL16, CFAP92, ARL16, RER1, RECQL5, SF3A2, ANGPT1, CCT8, CERS2, ANXA2, C2orf68, COPB2, BTBD10, RPRD1A, UBE2L3, LTO1, MYO7B, EHBP1L1, CIAO1, ARPC2, GLT8D1, ZNF524, PPP1R9B, GPATCH1, LMAN2, C16orf54, DUSP7, TMEM200B, STN1, BORCS8, CHFR, NAA38, TGOLN2, TLR6, FEZ2, HRH2, CPNE2, HENMT1, DUS2, NSUN5, F2RL1, VPS29, CTBP2, C5AR2, NPEPPS, APBB1IP, TNFRSF25, MAP3K14, LPCAT4, UBA2, RNF214, COPE, WWP2, CAPNS1, NARS1, WASF2, CYBRD1, DPEP3, TSHZ3, UBE3B, MAP2K4, EPOR, BCL2L12, ZNF445, CNIH1, BRK1, PSMC5, OXA1L, MAPKBP1, FUZ, DBNL, MTSS1, RABL6, ATP6V1B2, INTS8, TSEN34, TMEM154, PAPOLG, AIP, RBM26, CPTP, MAPK3, SNAI3, ZFAT, UBE2I, GPKOW, SEC11A, FGL2, TBCC, CHTF8, PRKAR1A, HAS3, MBP, ZNF397, EIF3K, CFDP1, NUP107, SACM1L, TMEM250, CYTH2, ARF5, ANXA9, TRIM52, PSMD10, TRAPPC14, TBC1D22A, SLC25A20, ATP5PO, TRIR, RPS13, OSTM1, PRAM1, TXNDC12, BSG, CRLF3, RASA3, SLC40A1, MTNAP1, DNAJC14, PSMB3, IRF3, MBD6, TMEM175, PECAM1, PGAM1, BIN2, CDK10, PEX1, MSRB1, SLC39A13, FASTK, PTP4A3, EMC10, SERPINB6, NSMCE1, SPINT1, GLB1, SOS1, PHF10, ACTN4, WNK1, H1-0, SETDB1, HTATSF1, VPS4A, ZMPSTE24, ARRDC3, RAB11FIP1, SEMA4B, DUSP11, ATXN2, ELAVL1, SLC35E2B, OMA1, ZNF398, PDCD10, TXNIP, EIF3G, PSMC6, ZNF213, PELP1, DEF8, NKAPD1, CEACAM21, UBR7, PFN1, ATP5MC2, PRXL2B, ZNF280D, SMIM12, MBTPS1, GAB3, ITGA5, LRRC75A, RNF216, CRACDL, PTBP1, CDIPT, AOAH, HDLBP, RPS23, HS1BP3, HDAC3, EP400, RBMX2, AP3M1, RPGRIP1, MRPL43, LCAT, ZNF160, PHF8, TATDN3, TIMMDC1, ATP5PF, RBL2, DYNC1LI1, ZNF467, TXNDC9, GET3, TUBGCP3, EZH1, NDUFA3, PSRC1, NIPSNAP1, LILRA6, BEST1, TCHP, RAB6A, TRAK2, NUDC, MKKS, IMPDH2, TERF2, PARVG, SCAMP3, NELFCD, GFOD2, MINDY1, CPPED1, SLC46A3, CAMSAP1, CMTM7, MOB2, SLC4A7, COQ8B, ZBTB4, CLEC16A, SDHA, EFHC1, F11R, SH3GLB2, TOP3B, SPOCK2, MPND, C7orf25, SLC35F5, ZNF561, PACS1, TNFRSF9, NUDT16, ABITRAM, ZMIZ2, BANP, FAR2, FAM219B, DIDO1, PRAF2, ACTG1, IL6R, ENTREP3, MYBL1, YTHDF1, CUEDC2, SPTAN1, FOXK2, LTBR, ZBTB49, FDPS, ANAPC7, GET1, USP21, SLBP, NSD3, CAPZB, TTC3, HERC4, ASF1B, AHCYL2, ARPC1B, COPS7A, MYO19, AP1B1, AASDHPPT, FLYWCH1, DHRS13, IMPDH1, VDAC1, ACADSB, TAF12, PAK1, CFP, SYNRG, DALRD3, PPM1M, RALA, UBL4A, DPEP2, RPUSD1, BCORL1, NAGA, SMC6, PRKCSH, COG8, SUMF1, CACNB4, DDX46, EIF4B, TRAF2, NDUFA10, SEC61A1, ZNF609, PEX10, DGKZ, AMD1, ALOX5, TBXAS1, RNF130, RGS14, ADA2, TCEANC2, VMP1, INKA2, UBE4A, RAD9A, R3HDM1, RAB5B, ORMDL1, CLTA, PAGR1, MCU, TYK2, NAA10, NFAM1, CAPN12, HTATIP2, SIRPB1, ALDOC, VAMP3, JMJD8, PRUNE1, ZBED5, TMCO1, PEX13, ADAT1, TANGO2, BRD3OS, ZCCHC9, VDAC3, MAK, UBP1, ARRB1, RFC5, ORC2, FRMD8, FCGRT, AKAP8L, DBI, PYROXD1, MYG1, LMBRD1, COX6A1, TSTD1, REEP5, POLR2F, STUB1, SERPINA1, NPIPB3, ZNF768, CENPB, RPS21, KDM4B, LARP4B, MRPL51, EMC6, SNX1, RBP7, MTA1, UCP2, FBXW5, FCF1, RECQL, ZSWIM8, HDAC1, ITGAL, PKD1, PEX6, NDUFAF3, ICAM3, PIN1, BCAP31, CD4, NCOA5, DUSP18, TRAPPC2, CASC3, MCMBP, RILPL1, KRT23, NELFA, DHTKD1, POC5, KCTD21, HGSNAT, KRR1, LIPA, YWHAH, PSMD1, TTL, YEATS2, RPL27, NEURL4, ARSG, FAM120B, PRKCZ, BCAS3, RNF41, CC2D1A, TMPPE, TIGD3, B3GNT8, GALNT7, VPS41, RRP36, C5orf15, MTA2, AP2A1, USF2, TTF1, TRMT1L, BTNL8, ARHGAP19, MTURN, SUPT16H, FCGR2A, CNNM3, TBC1D17, TRAPPC1, ZNF317, RASGRP4, FLI1, PHB1, TTC9, RNF34, TRIP4, NOSIP, DNAL4, RCSD1, TAF10, SLC38A10, MAPK1, PNKP, APEH, SH3BGRL3, SMARCA2, FAAP100, PPP1CA, MMS19, ATP13A1, DROSHA, KLHL9, ABAT, TESMIN, PBXIP1, FNBP1, ATG16L2, KDELR2, ERLEC1, VRK3, MAPRE3, RHOB, TMLHE, WDR73, TMEM216, ZNF180, FBXL4, PPIL2, ZCCHC3, MRPL53, NFXL1, R3HDM2, SLC35A1, VPS33A, RCN3, EPHB4, PTCD3, TWF2, GGA3, RPS6KA1, LSM14A, KSR1, CDKN2AIP, CACYBP, SYMPK, SKP2, NSFL1C, PLPBP, SCYL1, ACP3, AP2A2, PVRIG, SIRPB2, ARHGDIB, C14orf119, MARK2, PPP2R1A, RTL8C, ZNF710, ABLIM1, ZNF507, TMCC1, PSIP1, KIAA0319L, SLC25A11, TMEM39B, RAVER1, STAM2, NSL1, ATP6V0A1, GIMAP8, NOC2L, PLPP5, CBR4, PIGS, MOGS, TRIP11, TTC31, MED16, MRE11, IDH2, RNPEPL1, STRN4, COG4, PHKA2, TEX264, BKGD, ZNF217, CYP2D7, OAZ2, LRRC25, SPOUT1, BCKDK, TUBA1C, SCAMP2, ADD1, THAP5, MPST, CETN2, NUP85, MOB3A, GNG7, TMEM168, CLCC1, GSK3B, VCL, TXNDC15, ZC3H18, DYRK1B, ALCAM, RFNG, ABHD4, SLC16A5, ZHX2, ZKSCAN1, CAMTA2, KRCC1, LIG1, SNAP29, NME6, AOC2, LAMTOR1, EGLN1, PRICKLE3, ASH2L, BRCA1, NELFB, PSMD4, NDRG3, SEPTIN6, RPS15A, SLC30A6, TXN2, TRIP6, BTN3A2, MYPOP, USO1, ELOVL5, C2CD2L, PFKL, RPL37A, UBTF, TMOD3, POLR2E, MANBAL, PPWD1, ATP5F1B, FNTA, ITGAX, IDS, PPP2CB, ARF3, SIN3B, TMEM129, TRAPPC6B, PPCS, RFX2, DRC12, MDFIC, OSTF1, IMMT, DSN1, ZYX, DNAJC10, YIPF6, CLPP, BUD13, TTLL12, H2BC21, ZMAT2, IFT80, PHOSPHO1, SGF29, RAB37, GCNA, XPOT, PARK7, SLC52A2, POLD3, NECTIN1, FCHO1, HNRNPC, WDR7, ZSCAN32, TSPAN18, CTSZ, IL10RB, COX6B1, WDR53, FAM3A, VPS26B, IRF2, NDUFB7, CAT, EIF2S3, CKLF, CTDSP2, GAK, PRMT2, NBR1, ZNF746, SFI1, TRAPPC11, PPT1, FLOT2, VPS36, CTR9, EIF4E, EVI5L, USP19, TAF15, CYFIP2, CES2, ARL6IP4, BAHD1, PPM1F, HDGFL2, CD93, ZNF33A, CARD8, MTMR12, EIF3H, STX5, TMEM50A, ME2, HM13, CTC1, GALNT2, STK38, LETMD1, LILRB3, CLPTM1L, GXYLT1, CEP19, HIGD2A, RANBP3, WDR13, TTC1, GIMAP2, PLA2G6, TECPR2, ANXA11, SUPT20H, AP1S2, MED25, SULF2, DOK1, PARN, COPS6, NDUFA11, MAVS, TSR3, TCTN1, INTS15, DCXR, EIF2B4, SPSB3, TIA1, MTHFSD, ACSS2, FAM89B, TFEB, HMGB1, IGFLR1, SMUG1, CCT5, DUSP1, CCDC77, ANTXR2, TFCP2, RBM28, NPM1, SERBP1, AP1M1, DOC2A, LETM2, SUMF2, MMUT, TMEM179B, CEBPD, YPEL3, ARPC4, ZNF623, FIBP, NDUFV1, RNASEL, PIP5K1C, ADRM1, LOXL3, FPR2, FAM53B, CHMP2A, TMPO, GLYR1, SCRIB, PDS5A, SIRPD, NUBP2, TPM1, RMI1, RABGAP1L, RINL, SSU72, SPG7, EIF2S2, HMOX2, TECR, MED17, PSMF1, MIF, TMEM121B, ARFRP1, SSR3, ARPC1A, TGFBR2, ANKRD27, PTGR3, ANKLE2, KCNK6, ITK, ZNF862, ADGRE3, CBFA2T3, UQCRC2, C15orf40, WBP1L, TRIM4, NFE2, ACAD10, PPHLN1, PILRA, HEXD, CDC123, SAP30L, SSBP3, CDC37, SF3B2, RPSA, POLDIP2, TXNDC17, TNFRSF1A, MPG, SLC7A6, NFYB, ARRDC1, PTGES3, TBC1D9B, PTOV1, MUS81, CBX1, FCGR3B, SPG21, HADHA, RNF113A, KIF3C, UFC1, AOC3, CHRAC1, NDUFB3, UTP6, COG7, ZNF674, DDTL, CD74, TYROBP, SLC7A6OS, CSK, UBAC2, TSC1, ZRSR2, IFFO1, PTPN18, SNX27, H1-2, JKAMP, EXOC2, APRT, CROCC, GSK3A, BORCS6, LIN37, CACTIN, SLC48A1, NDUFAF1, COPS3, RPGR, PLPPR2, RAB7A, ZNF487, GATD1, CCDC112, SP2, PSD4, PINK1, LGALS9C, SNAP23, DAGLB, GDI2, KIAA0753, TTC14, ATP5F1A, TAGLN2, STAMBP, UGP2, HECTD3, MRPS16, ZFYVE21, ZFTRAF1, CIITA, ALG12, BRD8, ADAM10, MFNG, GFUS, U2AF2, GID4, SH3BP5L, NHERF1, ZBTB48, STK25, MYO1F, ZNF646, ABHD11, BTBD2, PITPNC1, RPS3A, RABEPK, MRFAP1, PPP1CC, NPLOC4, CREBL2, DCTN1, ARSA, RALBP1, L3MBTL2, NQO2, TSC2, RAB36, EIF2B1, KLHL12, GTF2E2, PPP1R8, P3H1, CAPN10, SH2B3, PRKACA, CTDSP1, CPSF7, DUS1L, WDR82, PEAK3, ARPC5, ATP5IF1, TTC9C, C5orf24, PRPF6, ZBTB47, HNRNPUL1, ZNF346, AAAS, INTS5, TRMT2B, GPSM2, OGDH, SAFB, ATF6, EMC2, HSPA8, BBS10, SEPTIN9, CRKL, PLEKHJ1, KXD1, IER5L, TADA3, NFE2L1, PSMD13, PIP4K2A, CAMK2G, HAX1, CTSC, INO80E, FGD2, PREB, ZNF212, ADGRL1, TMA7, CENPT, ANKS1B, DSTN, CNOT3, SETD1B, TRAP1, PYCARD, FLII, PUM2, TOM1L2, PTTG1IP, MED11, GORASP2, CABIN1, PBRM1, SGTA, SAFB2, RNPEP, LRRC14, PCMTD1, ATRAID, TKT, ALG13, PISD, NUDCD3, NFIC, DIP2A, FUBP3, CNPY3, TTC17, UBE2J2, TRADD, TOMM6, ZNF341, SPTB, EFTUD2, NCOR2, ETFA, GAA, STX7, CORO1C, MYO1G, SNRNP70, SLC12A4, MTERF2, HAUS3, PPIB, INTS11, FRAT2, UFM1, RASSF7, SLC25A45, TTI1, EEF1A1, PRPSAP1, WASHC3, NAP1L4, RAB5C, PPP2R5D, ACTB, METAP1, RPL24, CSF3R, MAN2B1, TACC3, PTPA, GMPPA, CSNK2A1, DNAJB6, CCM2, ATP8B2, GOLGA8A, UBE3C, CNOT10, GPSM3, GDE1, SFSWAP, MTFR1L, SELPLG, FAM174A, RPL10, TMEM45B, OTX1, MBOAT7, PLEKHO1, ENKD1, RESF1, CLCN3, C19orf25, HAGH, FLAD1, MRPL20, KBTBD11, RAD17, PLCB2, DNASE1L1, CCDC13, LILRB2, NUDT21, FRAT1, ELMO3, KCTD2, ZER1, IKBIP, MTIF3, ARL3, GPR162, FBH1, IMPA2, GOLGA1, FIS1, ABTB1, NUDT5, PGM2, BRD3, FAM43A, EVI2B, ARAP3, SDHD, NFYC, RUFY1, CASP9, FNBP4, RRP7A, GNB1, SLC31A2, APBA3, R3HCC1, TMEM203, SUCLG1, GALT, PGAP6, STX10, ATP10D, GSTP1, ISL2, ETFDH, HAL, TRIM21, LAT2, BRCC3, PIGX, HAUS4, TOLLIP, VPS37C, PDCD6, TMCO6, MARCHF2, RPS29, ARFIP2, LRTOMT, NDEL1, FIP1L1, ERO1A, WRAP73, SLC31A1, BRICD5, MAPKAPK3, ZNF721, KIF2A, COA5, RHOA, H2BC18, SETD3, ATG4B, DMAC2, SETD6, MYADM, HPS6, CPNE1, WDR11, CPSF2, AHCYL1, LARS1, TTC13, MNDA, CLTB, DENND2D, TLN1, HSDL2, IRAG1, PSMB7, HNRNPUL2, SIGLEC9, LINS1, RPLP2, CSE1L, CHMP6, TLNRD1, STAT6, PLBD1, RNF141, CCNJL, CEACAM3, NCF1, AUP1, EHMT1, DPY30, CCDC88C, AK2, ACSS1, ACTR1A, GLUD1, CCPG1, MAST3, C1GALT1C1, TJP2, SLC43A2, TBC1D10C, AVIL, KLC1, MED22, S1PR4, ST8SIA4, GDI1, TTI2, LYPLA2, RPS14, SNX22, LPXN, S100A11, POLE, SMC3, CEP250, PRRC1, MEAF6, RUNX2, TSFM, TEX261, CYB561A3, RPS6KB2, STK11, PHB2, PIP4K2B, PRMT5, ZDHHC5, LRRC47, ZNF518B, WDTC1, PLEKHG3, MAP3K7, IL11RA, CALCOCO1, PKP4, MBD1, LRCH4, ST6GALNAC2, EPB41, CCT6A, ETS1, CTCF, CRTC1, RPL36AL, SPTLC1, SLX4, TGFA, TUBGCP6, FKBP1A, ORMDL2, FOS, FGD3, LYPLAL1, TTC7A, MSN, DDX17, TSLIG1, EIF3M, SNAPC4, KCTD13, SYK, CTBP1, KRIT1, CYRIA, RCN2, HCK, LDB1, CHI3L1, FAM193B, AP3D1, CDC42SE1

Column: 12931_2025_3180_MOESM2_ESM.xlsx-Table_S5-Unnamed_6
Genes (115): OGFOD1, TBC1D4, FUCA1, TRAF3IP2, GZMB, ZNF33B, TP53, LRPPRC, DDX20, M6PR, IRF8, SNU13, HLA-DRB1, ZC3H14, CD7, MANF, ABL1, PHAX, TXLNG, ILF3, SREBF2, NUCLEOLIN, USP11, KDELR1, LZTFL1, APEX2, F13A1, MRPL10, IPO5, TOMM22, PF4, EIF2S1, SPON2, NOLC1, MDN1, RCAN3, RDH11, RUNX3, ZNF226, CHAF1A, CD22, GZMK, GTF3C1, SEC31A, BRI3BP, ARHGAP21, POLRMT, IL24, AAMP, WHRN, MAF, CD28, STAT4, ICAM2, ATN1, MED24, LTBP4, DNAJC21, MEN1, HCCS, ATP13A2, SETD1A, BABAM1, HMOX1, BANF1, DAG1, C2orf42, GZMA, LY9, RSL1D1, AQP3, TRAF5, OSBPL5, CSTF1, FASTKD4, JUP, S1PR1, CCR2, NSMF, SLC12A7, PRKAR2B, DDX24, NOP56, SUN1, USP36, TMT1A, PACS2, VWF, PRPF4, LAIR1, TRIB2, GRK3, CALR, LFNG, SNRPA, CST3, MPHOSPH10, PLAC8, DNAJB5, CD68, STIP1, PCYOX1, PEBP1, HYOU1, FGFBP2, RASSF4, CD79A, ITGB7, PRDM1, PPDPF, TSC22D1, PA2G4, PRKCA, THAP3, HS6ST1

Column: 12931_2025_3180_MOESM2_ESM.xlsx-Table_S6-Unnamed_1
Genes (210): ALPK1, CCDC82, SERPING1, TRIM5, APOL2, MFSD8, LRRK2, TUT7, GGPS1, TLDC2, XPO1, ST3GAL6, RIGI, BIRC6, MOV10, LRRC61, FCGR3B, DHRS12, GBP2, FYB1, WDFY1, RESF1, RIC1, PARP11, ZNF397, PRDM5, PSMA3, DPP8, DEK, DNAJA1, STAT2, TMEM140, FAM76B, IFI6, TRIM21, TBK1, TMF1, SBF2, VPS13C, ACO1, PHF11, PARP9, UBN2, SP110, STAT1, CEP152, IFI35, CEP97, ITGA1, TRANK1, APOL6, OAS2, SLK, DDX60, STN1, TIMM10, IFT56, FERRY3, HERC5, APOL1, MFN1, GPBP1, ITPR2, CMTR1, NAB1, USP34, IFIT3, CD47, BOD1L1, IFIT5, RSAD2, SEL1L, PRPF40A, ZFC3H1, ADCY7, KPNB1, ETV7, ATRX, SNX20, ZNF638, RCAN1, MT2A, PARP12, SEC24D, KIAA0319L, FAM111A, PIP4K2C, DTX3L, TM7SF3, ZFYVE16, PARP10, SAMD9, MPHOSPH8, ADAR, NFAT5, TMEM272, MIA3, OXR1, DICER1, BST2, TMEM41B, MR1, XIAP, KCNJ2, GXYLT1, TRAFD1, VTI1A, RMI1, HPS3, DOCK4, FCGR3A, SAMHD1, CCP110, FBXO6, TLR10, BKGD, FAM199X, KATNBL1, IL15RA, PBLD, MCL1, CEP162, NUB1, GBP6, ETNK1, PI4K2B, IDO1, CREB3L2, XAF1, CTR9, MED28, APPBP2, OASL, UBE4A, TFAM, GALC, ZNF611, BTN3A3, MITD1, IFIH1, OAS3, MON2, IFIT2, CASP5, ATG7, DAPP1, SLFN12, RAD21, GBP4, BTG1, CMPK2, ATP7A, RNF213, SMTNL1, CYREN, U2SURP, RC3H2, ARID4A, UBR3, TFEC, SAMD9L, CNTRL, ZBED6, ADAM10, BRWD3, H2BC18, TRAPPC11, FAM91A1, GIMAP2, TLR6, KIDINS220, IFIT1, UBE2L6, STX3, SCRN3, MX1, PSMA5, ERAP2, CRKL, ZNF189, FMR1, EVI2A, RBM27, GBP5, GBP3, TRIM56, EPSTI1, ANKIB1, SLFN5, ZC3H11A, BROX, CASP8AP2, ZCCHC10, NIP7, BATF2, TIMM8B, SP140L, ZCCHC2, DNAJB14, OAS1, SCAF11, RNASEL, UPF3B, VRK2, TRIM38, P2RY14, DNAJC1, GBP1, PRPS2, SP140

Column: 12931_2025_3180_MOESM2_ESM.xlsx-Table_S6-Unnamed_2
Genes (676): HK2, PDE5A, XRCC4, TRPV2, NIPSNAP2, BPGM, DR1, PNPLA1, TMEM65, NIBAN1, PGM1, TMEM97, C7orf25, GOLPH3, MLKL, PEX2, SLC2A1, SYCP3, SLC26A11, RTF1, MFF, GABARAPL2, TM2D1, LAMTOR3, KCTD21, GSKIP, GSTK1, MANSC1, EMILIN2, GAS7, LDLR, PHYKPL, PRKAA1, TMEM106B, RAB3IP, WIPI1, SLC25A40, CNIH1, F8, PCNP, CLK4, HBS1L, PROSER1, CHORDC1, KBTBD7, CNOT6, LEPROT, RFT1, PECR, NIPSNAP1, IDI1, UBE2G1, TMEM87B, HIPK2, PLGRKT, GDI2, CSTA, STARD5, FAM177A1, SEC62, MTARC1, LIMS1, ZEB2, MAPK1, NSMCE2, YIPF6, APP, SGMS2, C2orf76, SEC22C, TSPO, ADORA3, MOB3C, RNASE2, NLRX1, ANAPC15, PSMC6, ZCCHC9, LYRM1, MINDY3, SUB1, MAEA, ERMAP, SLC14A1, ARSD, POR, PPM1M, HDHD2, CYSTM1, ACAP1, PSPC1, ENO1, SCP2, PPP3CA, LCP1, CCND3, CUL2, TXNDC9, FES, PPP1R3D, ATP11C, KLHL8, TP53I3, SLMAP, LIN54, RNF2, CUTC, CTNNA1, PTGES3, EMC2, PGGT1B, PPP6C, HPGD, SREK1IP1, PPP2R5C, EPAS1, KLHDC10, SYNE1, FBXL4, VPS35, PRKCD, CRISP3, LGALS1, ARMC8, GPBP1L1, ATP5F1E, RNF7, TRNAU1AP, PLEKHF2, TSPAN14, TBL1XR1, KBTBD2, CYFIP2, VPS29, MED23, CCDC126, SGPP1, HACD4, DYNLT1, DMPK, OSBPL1A, CAMP, NOL7, INPP4A, ACAA1, COG5, TP53I11, SLC25A20, TNFSF14, BTK, CAPN1, SERINC3, CDA, FKBP1A, CRACR2B, HAT1, ADAM19, SRI, GALNT1, GPR84, ATAD1, SLF2, MSRB3, LRPAP1, CHST2, SNX18, GSR, ALDH3B1, TENM1, GBE1, CA1, COPB2, WASHC3, CMTM6, RHOU, TBKBP1, TM6SF1, ST6GALNAC3, CTSA, PLAC8, POC1B, CCDC90B, CEBPZ, DMXL1, RALB, SH3BGRL, PTPN1, FAM204A, ATG9A, USP10, RAB20, ZNF608, VWA8, EEIG2, CCNDBP1, CLVS1, CYB5R1, SDCCAG8, IFNGR2, KAZN, ABRACL, ANXA4, MTMR9, SDHAF3, ENTPD7, LONP2, VPS35L, HPSE, ANO10, AGTRAP, GIT2, MAX, RAB29, LILRA6, SLC51A, C1RL, GLIPR2, NCK1, GRN, SLC4A1, RBP7, MED17, SNRNP27, MORF4L1, OXER1, NLK, ASB7, ACOT13, CLIP1, NPL, PIP4K2A, KAT2B, MAST4, C19orf38, THOC7, FRA10AC1, SNRPB2, DOK4, XRN2, UBXN2B, MICU1, HK1, BCL2A1, NDUFAF1, STX2, YWHAB, HSPBAP1, FBN2, SLC71A2, CD163, ARB2A, PDXK, GTF2A2, CLINT1, GM2A, OSCAR, HNRNPAB, PADI2, PDAP1, KTN1, NDUFAF7, OTULINL, ROGDI, CDH26, HSDL2, DECR1, PBX3, ATP6V1D, TOR1AIP1, ABCD3, ARHGAP15, FUT7, JRKL, HGF, PTPN22, FBXL3, GCNT1, ZNF282, RBM38, HENMT1, ADGRE1, C11orf58, SIGLEC9, FIBP, HADHB, CD63, CAP1, ZNF354A, API5, ARL8B, CNOT4, MMGT1, LRP6, TIA1, BATF, FBXO8, CPNE5, DMWD, SUCLG1, TDRD9, MEMO1, C14orf119, CREB5, AP4B1, RSU1, HOMER3, S100PBP, RAB27A, ATP2B4, AGPAT2, MYL6, SNX4, MFAP3, COMMD6, RBM17, JKAMP, C1orf162, FLOT2, SCFD1, SCAMP1, PRPF18, EXOSC3, NEDD1, SELL, JCHAIN, SF3B6, BTBD1, IFT20, NRBF2, IL10RB, SLC17A5, CHM, REEP5, ZBTB44, LMO4, CALM2, EIF1B, RGS18, GPAT4, CEBPA, HDAC2, ECHDC1, SPTLC2, CDKN1B, ODF2L, IARS2, GALNT2, EIF4G2, QTMAN, PRCP, ESD, VNN2, NGLY1, SLCO4C1, POLK, UBE2D2, ATXN1, RAP2B, UBA3, PRKAR2A, PRNP, ZNF280D, PIM1, PPP2R3C, SLC68A1, MKNK1, STK38, KCNE1, TBCA, THOC2, MTIF3, SSR3, AP2B1, ZDHHC6, DCTN2, GFOD2, LSM1, SEPTIN7, PIGK, NQO2, ALG6, MTRR, PTBP2, NUS1, KRCC1, ITGA7, CBR4, UQCRB, SFXN1, VAMP4, PGM2, CTSH, ATF6, LARP4B, TMCO1, CIAO2A, KLF9, DHRS7, ZFR, TPM1, FCRL1, GNG5, NMT1, STMP1, ATP6V0E1, HHEX, SS18, TM9SF2, TMEM120A, NFU1, PCMTD1, COX7B, PKM, RTN3, TNFAIP8, NFKB1, ACSL3, TCHP, TSPAN18, IL18RAP, NARF, MSRA, RIN3, CCNG1, SLC26A6, GLTP, RAB6A, NXT2, ASNS, OLAH, PARL, PPA2, AIDA, SCN9A, DOK3, ASB8, SFXN5, CHIC2, SDHC, LSM6, CBFB, MICAL1, USP48, DDX42, DCUN1D1, PRUNE2, NUCB2, WASHC5, FCN1, GBGT1, SAP30, PLEC, CSGALNACT1, ATF7, SEMA4A, SEL1L3, ZMPSTE24, RMDN1, MAP4K4, DCK, NDFIP1, DNAJC4, TMEM59, ARL6IP6, CCDC18, ITGB1BP1, E2F2, BPI, TIPARP, CBS, LILRA3, ROPN1L, APBB1IP, GTF2F2, FBXO11, CCZ1B, ZFAND6, YIPF1, TMEM131L, SLC2A3, DHRS13, PLBD1, PADI4, ANP32A, GNPAT, MKKS, TMEM50B, COLGALT1, DYNLL1, GUCY2C, RPS6KA3, GBA1, ZNF75D, HSD17B11, VCPKMT, ZBED5, ZNF25, CCDC47, HEXB, PSMA2, TMEM131, NATD1, SKP1, MMUT, TRAF3IP3, NDUFB3, GNG2, SPTBN1, RGL4, TMTC1, ETS2, KIF3C, ABHD12B, ARPC5, NACA, OPRL1, NAA16, LIG4, SPCS3, SIPA1L2, FAM114A2, ETFDH, ORM1, ZBED11, ITGB4, ZNF445, POLR1D, JAZF1, MSH3, RAB31, NCKAP5L, TPK1, CSRNP2, ATXN3, NAA38, RAB7A, RUNX1, PRKCI, IL17RA, ALDH2, GLCCI1, MPP1, COX7A2L, GGT1, ASH2L, PLP2, INPP1, ARPC4, USP47, ASAH1, SLC24A4, TRAPPC13, IL1R1, TTC13, EXOSC8, MYD88, FEZ2, NTAN1, LGALS8, ABHD17B, ARL6IP1, KYAT3, AP1S2, LAMP1, RNF145, PGS1, ALOX5AP, SRP9, FKBP9, ATP5PD, MYO10, STX8, SH3BP5L, CD99L2, MROH6, L3MBTL3, TASOR, TMEM87A, PGM2L1, SH3KBP1, WBP4, UBE2E1, MBD2, TRIQK, MIA2, PRDX3, FCER1G, IRAK4, CD24, LAMTOR5, CA4, OTUD1, STAT5B, PDCD10, VIM, SLC35A1, MYL12B, LRTOMT, S100P, DRAM1, DCAF12, BASP1, SRP54, PPWD1, ANKRD55, MIIP, STAU2, YWHAE, GDE1, CHPT1, SIRT5, KCNE3, HTATIP2, ATP5PB, C22orf39, KIAA0040, OSTF1, ATP8B4, EDC3, PRKD3, OPLAH, FADD, SLC9D1, PGD, AQP9, RAB28, SUMF1, S100A12, KIAA0930, ALOX5, PSMD10, HELZ, DNAH17, CUX1, SGSH, SMPDL3A, DDX59, RAB2A, PEAK1, NSUN7, VPS8, CD55, ATP2C2, ALPL, CTSB, TMEM70, PKNOX1, SLC46A3, PRDX6, UGP2, TPST2, NECAB1, RRAGA, TPP1, CUL3, GK5, CAPZB, ITFG1, LPCAT3, SMIM3, TIMP2, ERLEC1, KLHL12, HAUS4, SLC25A44, TANC2, PGLYRP1, DCAF6, PSMD1, NSF, MFAP3L, SSH1, HSD3B7, UNC5A, PLTP, TLR8

Column: 12931_2025_3180_MOESM2_ESM.xlsx-Table_S6-Unnamed_3
Genes (215): FBXL5, C1GALT1, DPYD, NIN, KIF1B, CR1, EIF4E3, TBC1D8, RASA2, VAV3, BRI3, CNOT8, ASPH, SLC38A2, WSB1, MAP3K5, SAMTOR, ZNF281, OSBPL9, PFKFB2, SEC22B, TLK1, MINDY2, B3GNT2, MCTP1, FAR1, UPP1, PHIP, TSNAX, ARLN, TENT2, CHUK, MBOAT2, DENND1B, ACVR1B, DRC8, ANKRD10, RNF138, ZFAND5, PUS10, NBN, TRIM22, DNAJA2, SAMSN1, PDK3, FBXO9, ZNF493, MICU2, RPS6KB1, CPEB4, UBR1, DDX60L, ERLIN1, ZNF655, CD164, UBL3, FBXO38, VAPA, GMFB, TMBIM4, GRINA, ANXA3, ZDHHC17, B4GALT5, MEF2A, SOS2, EXOSC4, KDM7A, DCAF10, IL6ST, SLC37A3, SRPK1, TDRD7, STOM, FEM1C, MARCHF5, EIF2AK2, C4BPA, APH1B, ZC3HAV1, MTMR6, STXBP5, ACSL1, TNFAIP6, GNA13, ATP11B, EIF4G3, LTB4R, PHC3, GRIP2, MAP2K6, CD59, PSTPIP2, CACNA1E, PHTF1, PPP2R5A, CREG1, FHIP2A, PIK3CB, HNRNPLL, SH3GLB1, CNIH4, SMARCD3, DNAJC3, PCNX1, UGCG, NRAS, CSNK1G3, ARAP2, FANCL, TMSB4X, WDR26, USP33, TMED7, C2orf69, IL18R1, MTHFD2, GYG1, KLHL2, RAD23B, HAPSTR1, MCEMP1, ROCK1, RHOT1, HK3, FNDC3B, F5, BCL6, TNPO1, TNPO3, GRB10, FNDC3A, STXBP3, PXK, TMX1, PPP4R2, EBLN2, MSL3, TGFBR1, PHACTR2, EPB41L5, EPG5, LACTB, SPPL2A, BNIP2, PSMA6, JAK2, EFR3A, GPR141, ARGLU1, FBXW2, RAP2C, AZI2, DYNC1LI2, NME8, MCTP2, RSBN1, IRAK3, ZDHHC20, KLF5, CSGALNACT2, RNFT1, CBX3, PLEKHA2, TOMM40L, RAB3GAP1, ADAM9, ROCK2, SLC26A8, GADD45A, SMIM14, S100A8, TRPS1, WDFY3, GCH1, RANBP9, E2F3, UBXN4, DNAJC13, TWF1, PPM1B, UBE2F, IVNS1ABP, FOXN2, HMGB2, SPOPL, CPEB3, TRDMT1, STK17A, C9orf72, CLEC4D, CLEC5A, PLSCR1, HYCC2, EMB, CHMP2B, LSMEM1, FHIP1B, AGFG1, MIER1, SESTD1, TXN, CEP170, FRMD4B, CLTC, MAP3K2, DYSF, PARP16, NCOA7, USP38, TMEM167B, LRRFIP2, MAPK14, RAB32, PPP1R12A
